Paper: PMC11915858 (part 1 of 2)
Source: Rummagene, which extracts columns of genes from supplementary tables. Genes are given as human symbols even where the study used another organism, and not in the table's order.

Column: jvi.01962-24-s0004.xlsx-TableS1-Table_S1
Genes (826): RIMOC1 MX1 ITGAV MX2 ABR TP53INP2 SLAMF8 GRAMD1B MYO1G KCNE1 OSCAR MAP3K4 SLC2A13 GLA BRCA2 ENPP2 ANKRD28 CAPG CD80 RAP2C TNFAIP6 SLAMF7 TRAFD1 CHMP5 GABARAP MAT2A PPP1R11 NIBAN1 PHF20L1 CYRIA CD40 CHD2 APOBEC3A NOCT PRKAG2 SIK3 NFE2L3 PTGER2 UBE2E2 MT1X SUSD6 REL PLAUR NEDD1 CFB RTP4 UBE2Z SRC LRCH1 GPR132 WDR74 ANXA7 SRPK2 ABL2 KMT2C ZFX C12orf57 PATL1 TLR1 SEMA3A HSCB METTL6 CASP1 GCA GBP1 SLFN5 NR3C1 TFEC ACSL1 NLRC5 STAT4 TNIK SLC2A3 NUMB CNOT4 ANXA4 ST3GAL1 CXCL10 STAT1 PSMD11 N4BP2L2 NFAT5 INSL6 SOAT1 PLD1 MBNL1 GIMAP8 NIT1 PSMC2 MRTFA CMPK2 TMEM140 LPXN SLC6A12 PLS3 HERC6 NUPR1 RIPK1 SLC1A2 TRAF3IP2 CIRSR FILIP1L TMBIM6 C2 HNRNPC H2AC6 PTGER4 BAZ1A ANKRD22 TMEM219 HCK GTPBP4 CCL20 RNF13 ATP6V0E1 TNFRSF9 TSC22D1 SP100 SAR1A EIF1AY CYLD RPS6KA3 SLC30A1 CCL4L2 RNF24 PTK2B IL1B EXT1 IFITM1 NHLRC3 MAML2 NTN1 TXN PLAAT4 MGAT1 SNTB1 C19orf12 FAM168A UBE2E1 CCR7 RAPGEF2 GSTM3 VWA5A ACO1 AQP9 HRH1 MXD1 SLC7A7 NEMP1 HLA-DRB5 ITGA5 PSENEN IGFBP6 RHCG PRSS23 MCL1 PGAP2 IL7R DENND5A SGPP2 REDIC1 ISG20 LAMA3 LYN CRYM DAPP1 MT1M OTUD1 MAT2B ARAP2 PTPN2 NFKBIZ DDX60L CSF2RB CXCL8 CCL8 TTC39B HLA-B DOCK4 FAR2 SSR2 DOCK8 IL6 COA1 BLZF1 LRRFIP2 ABCG1 UBE2L6 RAB12 PML SLC2A6 GCC2 SIPA1L1 UNC5C TMSB10 DOP1A POLR1H RBMS2 JAK2 SP140 DYNC2I1 ZNRF2 EIF5 CRIM1 NAV2 PARP9 PDE4B ARF4 CTSS CD53 RFX3 CCDC6 GRB10 SAMD9L SCPEP1 UGCG B2M DPF2 TAP1 OAS2 SLC16A6 TNFSF15 EGR1 SRSF5 PRKCH HLA-DQA2 NOTCH2 LARP4B TMEM135 AK8 NCSTN SLC30A7 SERPING1 APOL3 PSMB8 CCPG1 HEATR9 USP6NL ARL6IP5 CDKN1A IFI27 CTNNBL1 IKBKE GRAMD1A CHEK2 SPPL2A TNF RYBP COXFA4L3 HLA-DRB1 SDC4 SLU7 SLC31A1 ETV3 ZNF277 MT2A KLHL6 LRRC28 RBM47 SRGN ITGB8 BIRC3 TMEM217 MRAS DICER1 MYL12A IDO1 TMBIM1 XRN1 ATF3 IGF2R CD58 GTF2B RUBCN BCL2L14 OPTN PDSS1 LHFPL2 STAT2 ZNF281 C3 CCL15 ANKRD44 RPS6KC1 INHBA BTG1 USP34 CYP1B1 AOAH NR1H3 PLA2G4A PRR13 PARP15 ELOVL7 SCG3 SNX10 RBM43 DAXX CD274 TIA1 RAB8B IL4I1 SEMA3C HLA-DQA1 FCER1G MITF N4BP2L1 HLA-DPB1 CYP27B1 ELF1 PLEKHM3 PCNX1 BHLHE41 CLIC4 OASL CHST11 ZBTB43 FCGR1A PSMA4 AFF4 LAP3 WTAP RORB ATXN7L1 KANSL1L SLC25A48 SELENOF BACH1 VRK2 CDC42SE1 DSE SEC22B YPEL5 MSANTD3 NUB1 PEF1 MYO10 KLF6 DRAM1 IL6ST GPBP1 JAZF1 MT1E SERPINA1 SIRPA NCK1 PTGIR TRAF1 MRPS18C CALCOCO2 XAF1 LYZ PTPRC FUNDC2 RAB13 LSS B4GALT1 FNDC3A LYSMD2 AP5M1 ADPGK ARMCX3 RCAN1 ECE1 PDK3 CCL18 AKT3 SAMD9 PPP2R2A CTSL PSMA3 GBP4 BMAL2 RGS9 NCF2 BAALC STX11 DTNB BTN3A3 NCF1 CLIC2 S100A8 PARP14 SESTD1 ADAM28 ARID4B GHITM NBN FGR KDM6A LONRF1 KLF4 PLCL1 IL31RA RSAD2 CMKLR1 RIPOR2 BET1 ZP3 ZNF267 SMCHD1 TBC1D9 NR4A3 TAPBP MCTP1 SKP1 DDIT3 MREG EPRS1 HBP1 GSDME CXCL9 CCRL2 BASP1 SOD2 HIVEP1 ARHGEF3 TRANK1 BRIP1 C3AR1 NCOA2 INSIG2 TTC23 SELENOK RUFY3 RNLS IFIT2 TUBA4A CLASP1 SDCBP CD86 RALA ACP2 ROR2 C1QB DNAJB5 FNIP2 P2RX7 CDK14 KLHL28 SQOR CALHM6 NRG2 MGST1 STAG2 B4GALT5 EREG PLIN2 RNF181 RNF115 OGDH FAS CDC42SE2 MFN1 RASAL2 MBD2 TCN2 TNIP3 TDRD7 SLCO3A1 ABI1 TRIM69 ALAS1 ARL4A ZNF586 JAK3 QTMAN TEX14 GM2A SLC41A2 ATP6V1G1 BCL2A1 KDM5B CITED2 MIA3 ACOD1 SERINC1 DIP2B TTC33 ZCCHC7 GIMAP7 MEGF9 CCDC200 PLA2G4C GPR84 PSMA6 TVP23B C5orf15 DENND1B CD44 KDM7A MAP4K5 RUNX2 REV3L TMEM176A FDX1 CFLAR GCH1 EXOC5 C1S GPD2 ZHX2 CCL3L1 DDX60 BANP NRP2 SLC7A11 EPG5 DCP1A CASP4 TMEM138 MECP2 ELMO2 ADAMDEC1 UGP2 HS3ST3B1 PMAIP1 SEMA3D PLA1A KMO AIM2 DNAAF1 TBK1 HDX SMIM26 MT1G ANKRD33B ADD3 APOL1 DENND4A PBDC1 MT-ATP8 ALCAM DHX58 CPNE8 ERICH1 IL18 STK17A DNAJB4 KCNMA1 RANBP3L IL1A HK2 FOXO3 JAKMIP2 RETREG1 NKG7 SAMTOR SLC31A2 CCL3 IL18BP ARLN DYNLT1 CD300E FAM20A CYB5A IFITM3 EMC2 ANXA1 TNFSF10 APOL2 PLEKHA4 PPP3CC PICALM TYMP IFI35 TSC22D2 SP110 NEURL3 MCOLN2 ALDH1A2 NFKB1 MAP4K4 PHF21A IRAK2 AK4 PIM1 PLCG2 IL2RA USP15 EZH2 HLA-DRA PPP1R10 PPM1K PTGS2 PATL2 VMP1 TNIP1 BCAS3 PSMB7 MTMR11 NBDY CELF1 TNFAIP3 TP53BP2 PDE4DIP ZC3HAV1 IFIT1 PLCB4 SAV1 HTR2C XPNPEP1 COLQ SMCO4 SAMSN1 EIF1B SAMD4A GNS P2RX4 SOS1 NBPF19 LIMK2 NECTIN2 CCL5 SLC2A14 HLA-DPA1 GIMAP5 BTN2A2 IRF1 LITAF CCL4 ZFAND3 RNF19B ATF5 ESYT2 IFNB1 N4BP1 ABCA5 ANKUB1 IL32 FKBP15 PCGF5 DUSP10 ABTB2 EPSTI1 LILRB4 KYNU TMEM38B PLSCR1 CD74 PNRC1 RFTN1 TRIM38 CFAP54 UPB1 RDX RNF144B FAM124A RIPK2 TTC28 TNFAIP8 PLA2G7 ARHGEF2 CCL7 PSMA5 CREBRF WDFY1 CCR5 BTN2A1 ADAM17 MT1H NFKBIA IL15RA IFI44 NMI RNF213 MN1 RAD18 SAT1 MYO1E ZC3H12C CD48 HARS1 IL1RN TMEM268 SPAG9 UBN2 IL10RA MYOF HLA-C VPS13B LRRK2 CAST IL15 HLA-A ATOX1 HELB IFI6 LCP2 TRIM22 ICAM1 CCDC50 TAGAP SLC39A8 FNDC3B CASP8 UBB CD83 CXCL11 C21orf91 SRP54 TLK1 CD38 FMNL2 AMPD3 HLA-DMA TOX4 H2BC11 MR1 ZNFX1 DLD KCNJ2 PNISR TCEAL9 PTAFR GBP3 VAMP5 S100A11 NT5C3A DNAJA1 CRYBG1 OAS3 PLEK PPP4R2 DUSP16 MT1F MET TAX1BP1 HIVEP2 LACTB MDM2 ZNG1B TMEM208 CCL23 SMAP2 IGSF6 PSME2 MICU1 IRF2 UBD UBC PELI1 IFIH1 FZD4 NOD2 MT1A ADM CASP7 AEBP2 USP12 OAS1 TMEM176B JAG1 GBP2 IFI44L AIFM2 OSER1 GK HERC5 TCF7L1 DECR1 SRD5A1 PILRA TNFSF13B CLEC4E APOL6 OR2I1 IFIT3 HLA-F ATP2B1 NCOA4 PSTPIP2 ARID5B PTPRJ GLIS3 STOM TMOD2 CDC26 C1RL MADD SUPT4H1 CUL1 CD55 ATP6V1H ADGRE1 TRIM21 EIF6 TXNIP XBP1 C14orf119 ARID2 SERPINB9 SLC1A3 IDO2 PLXNC1 KIAA0040 PSD3 SUPT3H USP13 PSMC1 ASB3 GLRX PRPF3 AFAP1 RIGI PSMB1 CNIH4 TNFAIP2 RNF19A CYB561A3 TANK WARS1 RPS27L H1-0 RASGRP1 VOPP1 MTF1 GBP5 CLEC2B TLR8 DEFB1 CAMK2D C1orf54 IFNL1 IL1R1 HLA-DQB1

Column: jvi.01962-24-s0004.xlsx-TableS2-Table_S2
Genes (1120): CMIP PFN1 MCM6 FDFT1 PPP1CA TMEM268 CIAO2A RASAL2 HSPH1 ZFAND3 RPL19 SLC25A39 SIPA1L1 CD209 ENG RCBTB2 RPL31 YWHAH TRMT112 EFCAB14 ADAM17 PLXNC1 LSM2 LDLRAD4 PTPRJ CMKLR1 SOS1 RAP1A CDKN3 ATP6V1G1 RPL18 DBI TGFBR1 MYL6 ANKS1A PHPT1 ELOB H2AZ1 SPG7 ATP5F1C NRP1 NFAT5 SLC16A10 PSMD11 TIMP2 ARHGEF2 CLSPN SREBF2 SLC16A6 ARL6IP1 ANAPC5 KIAA0930 SELENOK MT-CO3 RUNX1 LYZ PID1 JAZF1 GTSE1 SYNE1 JUND DAB2 BRCA1 GHITM ACAT2 S100A4 RAN ZYX EPB41L2 SPIDR PRDX6 RPL22 CST3 SAMD4A MKNK1 ZBED11 CTSD SNX24 BCAS3 APLP2 TIA1 ITM2B RPS12 NIPSNAP2 EIF4B CENPF CENPE CEMIP2 SCAMP2 TAOK3 TYROBP TNRC18 JAG1 RCAN1 GSTP1 SH3PXD2A MAML3 TBC1D14 MRC1 HP1BP3 RPS27 LSS PARVB AP2M1 TMBIM6 PLAU THBD NFKBIA RPL3 SLC26A3 SLC7A7 FBL MYO9B FNBP1 FCGR1A JAKMIP2 MAP3K3 CARD8 ATAD2 ZNF652 TACC3 STAB1 BARD1 WDR26 NACA DOCK4 LY96 RPS6 EIF5 ZWINT RPL37 JPT1 NDUFS5 CEP55 EXOC5 GASK1B ACTR2 C2CD5 KCNAB2 RGS10 ZNF331 SUMO2 IMPDH2 POLR1H ATOX1 SMS CCDC88A RPL7 NFIA KIF11 TYMS PSAP ACLY STMN1 MT-CO2 GTF2B LY86 TMSB4X LGALS1 SHCBP1 GTPBP4 H1-3 RPLP1 LRMDA ENC1 BRIP1 NDUFB6 AP2A2 CELF1 SERF2 S100A9 ARLN CSF1R QTMAN RPS10 P2RY8 IPO7 FKBP2 HIVEP1 CSE1L NOTCH2 ATP5PO TAF15 FOXM1 EEPD1 LAIR1 FOS NDUFV2 ITSN1 SAMTOR NCKAP1L RPLP0 PDIA6 H3-3A HSPD1 RUBCNL ALCAM DENND1B RIPK1 RPSA HMGB1 ARID4B RNASE6 CEP128 OAS3 ATP6V0E1 MERTK TAX1BP1 HADHA PPIP5K2 SH3BP2 NUSAP1 ASPM IFITM3 RAB1B SLC7A8 OAZ1 BNIP3L EEF2K CENPP GTF3A PICALM RGS1 CENPK ATP5F1A FADS2 CDK1 PHC2 TTYH3 RPS4X SUPT3H CASP1 CAMK2G RPL38 APBB1IP DTNB DENND4A MAP3K4 P4HB RPS5 ZFX KLF10 TK1 NDUFA3 IGSF6 FCN1 MYH9 AFF4 VAMP8 DLGAP5 USP6NL TNFAIP2 ARHGAP9 ST6GAL1 ZFP36L1 GLIPR1 TNFRSF1B CCT4 RPL5 MYBL2 NAIP SON ADK HSPE1 SMC2 CENPX AGFG1 MYO10 AP3D1 RPL22L1 EFHD2 RPS13 SPCS3 FOXP1 DOCK10 TMSB10 UXT TACC1 SNCA LAMTOR4 UCP2 SSH1 SMIM26 PCBP2 NAP1L1 BAZ1A MTSS1 RPL7A FXYD5 TSC22D2 YBX3 ARL6IP5 ITGAV PHF20L1 LGMN ATP5PB CASP8 VOPP1 KIF20B ATP5F1E TMBIM1 KLF6 TNFSF15 PRR13 TEX14 SDS MT-ND2 ARPC4 RPS19 SGK1 SERPINB6 POLA1 PTK2B SPPL2A LRRFIP2 ASB3 KCTD12 PTAFR SRSF7 NCOR2 BLOC1S1 MADD PARK7 HSPA8 RAPH1 PEPD HSP90B1 STMP1 AHNAK UQCC2 APPL2 CD93 RAD18 LRRFIP1 UQCRC1 NCF4 TPD52L2 FUCA1 RPS4Y1 CKAP2 GRN ST3GAL6 HNRNPAB MYO1E LMTK1 SAE1 VSIG4 MRTFA GRAMD4 OGDH RYBP NASP MGAT4A HNRNPA2B1 TYMP RPL4 EGR1 ATP6AP2 LAMTOR1 SKA2 UBE2G2 PA2G4 IL1B NLN GNAQ PANK3 ATP5MC3 S100A10 TPST2 H4C3 CD163L1 FANCI TCERG1 TIMP1 LARP4B LIMS1 FKBP3 CAT TBXAS1 RPS29 MSMO1 CELF2 PABPC1 MT-ND1 HBEGF RBBP7 RPL24 AURKB CLASP1 HSPB1 RPS26 FLI1 CANX RBM47 RXRA RPL26 ATP6V0D1 DOCK2 TNFRSF11A SLC25A3 DPYSL2 EPS8 ANXA1 GPR34 NCAPG LDLR ITGAM RAD23A COX5A RPL18A PHF21A PNISR CKLF FDPS SIGLEC7 LGI2 CUL1 AIG1 RPS16 COX6C RAB13 DHX15 MCM3 ARHGAP26 COXFA4 CLTA SLC36A1 RPL34 CCDC50 FAM120A PRKACA ANAPC11 SNRPF PLEK HMGN2 HMGN1 SNX2 DICER1 LRP1 PPARD MRPL54 DHFR KLHL18 NOPCHAP1 ARHGDIB UQCRB TRIM38 SKP1 ATP5PD INSIG1 IGF2R TTC3 LMNA TANC2 SCD OSTF1 RPL11 SNX5 ZCRB1 PLXDC2 IFI6 MRAS AIF1 UGP2 OST4 TP53BP2 TMEM141 GGA2 RPS7 MKI67 CIT SCFD2 GNA15 RPS15 MCM4 COX6B1 TALDO1 SGO2 UQCR10 LILRB5 RACK1 HMOX1 RPL9 F13A1 ATP5PF NISCH PRR11 RPL35A SRSF1 RPL37A ATP5MF PRKDC EVL NAA10 RPL27A SLC11A1 ARHGAP18 HNRNPC ADPGK CFL1 MIOS NDUFB2 YBX1 MT-ATP6 PCNA LRRC28 TUBB4B WDFY3 MELK YWHAE RGL1 CCNB1 EEF1D PARVG PKIB COL23A1 MSN ACTG1 PYGL TMEM14B SUGP2 CD86 GPX4 RPL35 EIF4G3 MRPL17 ICAM1 TRAK1 FMNL2 HEXB FAM168A PLAUR PLEKHA7 SASH3 MMD CRYL1 SNTB1 EEF2 ACTB COX6A1 FRMD4B HLA-DMA FKBP15 SLC30A7 ATP8B4 EIF3L ATP5MC1 IGFBP4 DNAAF9 BASP1 ARPC1B XRN2 SAMHD1 ME1 NCAPG2 CKS1B MT-CO1 LHFPL2 SELENOF TREM2 NOP56 RPS2 SELENOP SNX3 LYN TXNL4A GAS7 INPP4A PLCB2 SULT1A1 TNS1 RPS14 UBE2E1 GLRX CTSZ CLEC7A ANXA11 TPT1 CYRIA SH3TC1 PTPRC ARL4A CAST ANAPC15 IPO5 SYK TBC1D4 HSP90AB1 SLC9A9 SUSD6 STARD13 WDR74 HPCAL1 TPM3 NEMP1 GSN SLC4A7 TRERF1 RPL10A ANLN C1QA DDX46 MS4A6A RPS25 MDH2 ARHGAP22 LDHB NEDD8 GNG2 DNAJC5 TPRG1 COX7C A2M RGS2 PSMB1 PRKCB RNF141 PARP15 IGF1 RPS23 RPL8 S100A6 ACACA RUBCN EEF1B2 SET RPL32 MSR1 RPS9 ADAM9 FCGBP SIGLEC1 DNMT1 ATP5MG PTDSS1 PPIB CACNA2D3 GATM LBR PCBD1 FAR2 SLC20A1 TNFRSF21 SFT2D1 HERPUD1 ADORA3 FAM162A SGPL1 ST3GAL1 MDFIC GOLGA3 ARRB2 THBS1 KLHL6 C6orf62 HCST RAC2 HNRNPL RPL30 FCER1G NDUFA2 SLIRP SERPINB9 PKM NFKB1 CD58 CBX5 ZNF106 NDUFC2 SRSF5 GDI2 QKI PPIA COTL1 ELF1 TUBA1A TLK1 SLA ASPH ANP32B MT-ND4 MAML2 SLCO2B1 CNOT4 PTK2 PSTPIP1 HDX FMN1 RPL23A IFITM2 UBN2 HIVEP3 IL10 DENND4B ARID2 GNB1 GNPDA1 SRPK2 POLR2J ALOX5AP ARAP1 PATJ DDX17 EIF1AX ZNF586 RNLS CD163 HPSE TBL1XR1 AOAH TMEM106C RPA3 SSRP1 UBASH3B NDUFB5 CLTC FRMD4A SP100 GNAS MAPK13 PHTF2 SLC2A9 CDC42 USP34 SERBP1 ANKH ANXA6 TUBA1B HNRNPA1 ATP5MK MLEC DIAPH3 ENOSF1 PML TPI1 FTL MAFB TRAPPC1 CDC42SE2 GRB2 LRRC58 DUSP6 DCAF12 MT-CYB TMEM219 UBA52 MEF2C TECR RPL15 PHKB HADH ERP29 BRI3 MAZ FKBP1A AP1B1 CENPN HEATR3 GLIS3 TGFBI SAMSN1 PTPN22 SNX6 PEBP1 NUDT1 FGD4 TOMM7 RPL39 NUMB PCNX1 PLA2G4A PMP22 CHCHD2 DEF8 RAC1 C1orf162 EMILIN2 FADS1 RPL12 LST1 ABR DYNLL1 CCL7 VDAC1 BIRC5 EPRS1 IDH1 ZC3H12C NUCLEOLIN RHOG IDH2 STK10 SLC2A3 RNASE1 NDUFB1 BNC2 TUBB MACROH2A1 DUT EIF3K CD28 CKS2 RPS21 PTTG1 DUSP1 CCDC6 RAP2B GNAI2 GAPDH SMC1A LSM5 REL MAP4K5 BANP AP2S1 MGAT5 ARPC5 ETV5 GGCT EIF3F NFIC CD4 TIMM8B FAU CD300A GTF2A2 TOP2A ANKRD36C PAICS LYPLA1 CALM2 PDSS1 COX4I1 ATP5MJ SOD1 SLC25A6 EEF1A1 TROAP TFRC H2AZ2 SPG21 CPVL BTF3 CDKN1A RAB5C GMFG ADGRE2 RPL28 CD9 GUSB RPL13 MRPL20 RNF181 CDK2AP2 PTPRE LAPTM5 MAP3K1 COX20 RAB31 GLO1 H2BC11 PTBP1 EIF5B MITF BCAT1 RPS8 RAB32 IPCEF1 DNM2 CCL2 TPCN1 HIF1A CAPZB UQCRQ LSM4 PTMA ZNF710 MYL12B LDHA PPP1R10 RPL10 NSA2 GM2A HPRT1 HMGA1 ZFHX3 ALDOA NEK10 USP12 PCLAF CYRIB HGSNAT LPIN1 CCDC200 SPTSSA PDE3A RASSF1 KMT2C C12orf57 HNRNPH1 MAF RPS20 MFN1 MT-ND6 TUBA1C NAMPT RB1 MYO1F GABARAP NFKBIZ RGS18 GPI LUC7L3 SFPQ USP13 ITGB2 RPS3 HMMR SMCHD1 NSD2 ME2 RNF213 FAM13A SIRPA RPL36A MAT2A PPP2R2A RNF115 TRPS1 MICOS10 CAP1 COLGALT1 NPL MCM7 NCAPH PLXND1 C19orf53 DIP2A RPL13A ANXA4 NUCKS1 RPLP2 SFMBT2 AP1S2 KNL1 DIP2B MRO GIMAP8 EIF3A RPL29 RPS24 IVNS1ABP HMGB2 MYO5A GAS2L3 RPL41 YWHAB GRAMD1B CORO1A COX8A ELMO1 NDUFAF2 AHCY COMMD6 RPS27L FERMT3 BANF1 HSP90AA1 NDUFV3 SLF2 LSP1 UQCRH MXD1 SYT1 CCT6A ANP32A SNRPG UBL5 PRKACB RPL17 TKT MICOS13 SYNCRIP MT-ND3 STK17B CTSB RHOA UBAC1 RRM2 NPC2 CALM3 RIN3 ARL6IP4 APPL1 NPM1 CTSL HOOK3 SH3BGRL3 MT-ND5 ITGA4 PIK3R1 NDUFA1 VAV3 ERCC1 PRNP FOXO3 LCP2 RPL27 CCNI MYL12A DOCK8 CHID1 PARP1 CMTM7 RRM1 MBD2 RPS28 SMYD3 ARPC3 P2RX4 SMC4 LSM3 FCGRT INPP5D SLC25A5 TMA7 ACER3 LAT2 PFDN5 HES1 CD14 NEK6 LGALS9 RPL6 BRCA2 IQGAP1 CD99 ARPC2 NME1 SSR4 DNAJA1 NUTF2 SDC3 CD300E CALR CENPW USP36 RPS15A COLEC12 DHCR24 ID2 ZMIZ1 MYO7A NCOA2 ARL4C MX2 EMB CYFIP1 RPS18 NCAPD2 FCHSD2 ATP5ME SNRPD2 ATP5MC2 RPS27A PLCG2 EDF1 FOXN3 WWP1 CRTAP ADAP2 RPS17 KCNMA1 RPL14 LITAF TCEAL9 BLVRB SRRM2 PLEKHM3 TGFBR2 MRPS18C NBDY ATP5F1B PLIN3 FABP5 TOMM22 SPP1 PITPNC1 PRKCA TCF12 BRI3BP SPRED1 CPNE8 C1QC TPX2 ATP2B1 PPT1 HCK ITGB5 POLR2L ITPR2 BMP2K ATP6V1H ZSWIM6 RPL23 EMP3 FOXK2 RPL36 ILF3 H1-5 VPS13B RBMS2 TBC1D9B RPS11 RNF130 RPL21 ATXN7L1 RPS3A TLE5 ENO1

Column: jvi.01962-24-s0004.xlsx-TableS3-Table_S3
Genes (1193): EIF5 IFNGR2 TAP2 GRIPAP1 IFI6 SAP30BP MT1G GABARAP KIAA0040 SLC3A2 ENPP2 ARL5B APOBEC3F NEURL3 CUL1 CTSS ALPK1 AHR SLC25A28 GLUL EIF1AY MAFB CDS2 PKN2 FAR2 OAZ2 ZFYVE26 PTAFR TRAF3 PTPRJ LMO4 GMPR DDX60L CCL4L2 TSPAN3 ANXA1 ZNF844 TMSB10 GIMAP5 LXN OTUD4 ATG3 DHX58 BLTP3A GRAMD1A KPNB1 C1S DNAJC1 PIK3AP1 SECISBP2L MAT2B SMAP2 IDO1 NCEH1 ADGRE1 BCL2L14 PRCP ZDHHC17 ZC3H12A HESX1 GTPBP2 RCAN1 NRBF2 STAG2 TMEM167B PDGFRL GABARAPL1 BTN2A1 MGST1 STOM PSMC1 COA1 NOTCH2 SLC49A4 TRAPPC4 SDCBP NBPF19 GSAP MLLT6 L2HGDH RNF114 UBE2E1 SPATA13 CSAG3 EDN1 ASAH1 TDRD7 TRAF3IP2 ARMCX3 FMR1 LMBR1L ZNG1B TOR1AIP1 GK KMO TSC22D2 CLIC2 IFITM1 PDE7A PRRC2C ELF1 CCPG1 SLC1A4 SEMA4A PLIN2 CD81 USP25 DTX3L IL6ST HERPUD2 NCOA2 GNA13 CSTA NFKB2 UBB MCMBP SNX11 LPXN ANTXR2 RFX5 NUB1 IRF1 BIRC3 H2BC21 IL7 HBP1 SLC7A7 PTGER2 ST3GAL1 CD82 ZNF804A FCER1G DMXL1 ATP6V1A GCNT2 KANSL1L PDE4B KCNJ2 FBXO7 MX1 PGAP1 IDO2 ELF4 APOBEC3G SHFL NUBPL IRF2 TLR1 JAK2 CREM SULT1C2 MXD1 ATF5 RBMS2 ITPRIP AKR1B1 TRAF1 NAPA BAK1 KLF6 IFIT3 CD74 SAMD4A C14orf119 PLCB4 MRPL40 HAVCR2 LAMP3 TMEM150B IFIT5 BLOC1S2 OSCAR ZNF618 MR1 HS3ST3B1 CCL3L1 CASP1 MDM2 NCOA3 HLA-C ALAS1 NINJ1 RUBCN PIAS1 TNKS2 XIAP NFKBIA NECAP1 FNDC3B ANKRD33B CD47 EIF2AK2 IFNAR2 HDX IFI16 GBP1 OTUD1 SRC IGF2R PELI1 NIBAN1 DICER1 EXT2 SNN SLC31A2 SKP1 CYSTM1 TMEM60 DIP2B CD86 PRR13 HSPBAP1 SELL YME1L1 SNX10 BPGM ZNRF2 IL2RG MPZL1 ACTR6 ARLN TAPBP ADM AKIRIN2 ETV7 RAB8B JKAMP NKG7 CSF2RB HLA-B BTN3A2 GCH1 TOGARAM1 RRAGC ICAM1 PSME2 IFIT2 SUPT3H GIMAP4 CD40 BASP1 CYB561A3 TMEM171 TIMD4 SLU7 NOL8 CCRL2 TMEM219 TXN RPL28 EHD4 RILPL2 MCL1 ABL2 FBXO6 USP6NL TMEM140 LHFPL2 PPA1 ATP6V1G1 UBE2E2 THEMIS2 ETV6 SDHB SUSD6 FBXO8 MTHFD2 CD48 CALCOCO2 PLXNC1 HELB EPG5 FAS SEM1 MFN1 CCR1 ZNF281 ARHGEF3 APOL1 GAB2 TRAFD1 ANKRD22 ADAMDEC1 CD164 KLF9 B4GALT1 STX17 NFE2L3 ADPGK CHST11 PDCD10 CYLD SIGLEC1 SLFN5 TTC39B KLHL28 DLD SH3PXD2B CDC50A SIPA1L1 TXNIP VAMP5 TRIM26 CD44 RNF144B PLD1 HSH2D POGLUT1 PLAAT3 SYNGR2 LGALS9 PNRC2 RGL1 N4BP1 TNIK NR3C1 CHD2 C1QC KDM6A APOL3 HPS5 MFSD1 TLR3 ARL8B PPP1R18 ACOD1 RNF213 RAP2C SRD5A1 FAM135A NCOA7 BMPR2 GIMAP8 CADM1 TMEM123 CDC42SE2 PCMT1 APOBEC3B FCGR3A MANBAL TANK SRGN RAB8A ARRDC3 CASP8 ACO1 TRIM21 SCIN ADAR MYO10 TIA1 CYP1B1 RIPK2 LILRB2 IL18 SP110 ZBTB43 SRGAP2B FNIP2 HELZ2 SLC41A2 BANP ART3 CYTH1 CXCL8 SESN2 DUSP10 SYT11 EPB41L3 TRIM22 DYNLRB1 NLRC5 RELA SAMSN1 TRPC4AP RUFY3 NFAM1 SOS1 SDHD FOXO3 CDC73 CCR7 CCL8 BTK BDH2 RAPGEF2 TMEM165 CALCRL HLA-DMA MNDA ENY2 SEMA3C UBE2D3 RICTOR LAP3 IGSF6 SRGAP2C C3AR1 IL18BP BCAS3 RAB3GAP1 DNAJC13 SP140 RAB39A TBC1D9 PATL1 DNAAF1 SLC39A8 PEX11B RUNX2 UBA3 RAB29 DNAJB6 NADK SLFN12 CLDND1 SQSTM1 AOAH PSMD11 CD274 OAS3 SIGLEC14 TMEM62 TNFAIP3 SLCO3A1 MIA3 HLA-DQA2 WSB1 CTTNBP2NL SCAPER DNAJA1 TRIM38 JADE2 ATXN7L1 IL32 MDK C1RL PPM1K TNFRSF9 RFTN1 PLA2G4C UVRAG AKT3 POLR2A RHOH CDK14 FAM177A1 RAP1B CYP27A1 TSPAN33 PARP4 PRKAG2 GNPTAB ADD3 C5orf15 FGL2 MSANTD3 SIK3 IL10RA GCC2 TRIM25 C1orf122 RDX HAX1 MYL12A GALM HERC6 PSMA3 SLC1A3 NFE2L1 FFAR2 USP18 NBDY PDE4DIP PLEKHO1 TRIM5 ACOT9 CASP10 ARHGAP25 PSEN1 PARP15 MT2A UNC5C CGAS MITD1 TSC22D1 MRPS18C SAMD9L SDS MOV10 RABGAP1L VPS29 NSUN7 MITF PHF3 TGM1 GBA1 RIC1 BMAL2 GPR65 MTF1 TNS3 CLEC4E NCF2 AP5M1 AIFM2 OAS2 ZCCHC2 GPR137B SPPL2A GBP7 RAB1A KCNE1 PCMTD1 CKAP4 NFKB1 C1QB NR4A3 PTP4A1 ODF2L BAALC NCSTN NMI OLFML2B AQP9 ELOVL7 PRDX1 NAGK FLOT2 BTG1 ITGA5 CXCL10 CD58 STAT4 TYMP SPATS2L DENND1B CPM RIMOC1 ACP2 APOL6 CCL7 P2RX7 PARP12 MTRFR MMP19 CLIC1 APOBEC3C TMEM138 CREG1 AP1S3 CD83 CHMP5 LGALS3BP PSMB8 VMP1 SRI TMEM131 RSF1 TMEM176A LRRFIP2 HLA-DRB5 AMPD3 ABCG1 H4C8 PLAAT4 SERPINB9 CMPK2 MKRN1 ENPP4 RTP4 GBP3 HIVEP2 BHLHE41 SEC22B CTSZ CNDP2 ERN1 IL2RA DAXX POMP MAP1LC3A CASP4 NECTIN2 GLA EPSTI1 TBC1D1 SUPT4H1 CREBRF GPR141 ATG12 WDFY1 SLC7A11 PRLR SSB S100A11 EDEM1 PLCL1 GTF2B JUP CAPG SPTLC2 SAV1 LPAR6 PSMA4 IL1RN NT5C2 BCL2A1 DDX52 NKAPD1 LCP1 RNF24 PNPT1 C1QA UBC SP100 AFTPH TLK2 NBPF9 HERC5 TLR2 LCP2 LEPROT IER5 GNS UPB1 IL15RA VRK2 KIAA0319L STK17A NCF1 LARP7 BAG1 SMIM26 WASHC2A TFEC HK2 PLEK ZNF350 SUB1 MYOF OLR1 MB21D2 BAZ2A PTGER4 CYB5R4 MYCBP2 BATF2 CHRNB1 DDIT3 RHBDF2 MYLIP FGD2 ARID4B SOAT1 MAD2L1BP PTPRC APOO NRIP3 PML CDC26 GSDME DECR1 MARCKS RRM2B MT1X EMC2 TRIP4 IL6 MRAS MED13 RASGRP3 PLA2G7 RBM47 IFI27 DMXL2 GOLGA4 IFITM3 NDUFB3 SERPING1 LILRB3 CEP350 CFLAR WNT5A HIPK2 OSER1 RBMS1 SLC30A1 TMEM176B GBP4 HARS1 CTSL FOXN2 GPD2 C2 SLAMF7 ARHGEF11 EREG DEFB1 ANKRD44 PNRC1 DCTN4 MILR1 SLC2A6 CYRIA MCOLN2 HLA-DQA1 GLIS3 IFI44L ZBED1 NCK1 C5AR1 PARP9 HLA-A ANKUB1 PSMC2 HLA-DPB1 OAS1 SP140L PPP3CC RTCB CPEB2 SPG11 SHOC2 PABIR3 SAP18 AGPAT4 PDCD1LG2 MOB1A DAPK1 ADAM17 SMCR8 IKBKE HLA-DRB1 STX11 PLSCR1 PCNX1 AIM2 MOB1B PARP14 BLZF1 LAPTM4A SPSB1 PANX1 LGALS2 UBE2Z PRPF3 CLEC2B NUP62 SIRPA ATP6V1H LAMP2 CD80 ANO6 SOD2 MARCKSL1 KDM7A TMTC1 PSMB7 SLC31A1 DAPP1 IFI44 HLA-DRA ANXA7 TLR8 ELMO2 NHLRC3 ATP6V1E1 RNF19B PLCB1 EDARADD CD2AP BTN3A1 GPSM3 STAP1 MGLL MVB12B CCL23 TAX1BP1 GTF2H3 ERP44 RAB9A CTSK RNF13 LILRA5 STAT2 TENT2 BTN3A3 CIRSR CR1L CXCL12 ZBP1 ARL4A TTC9C LNPEP ANPEP NEU1 CCDC186 OS9 PAX5 RASGEF1B PHF11 MMP14 FAM168A CXCL16 TNFAIP6 CKB LILRB1 GLRX TASL ABTB2 GTPBP1 ZNF267 TATDN3 AFF1 MYO1G CDKN1A CD72 DLAT NKIRAS2 AXL TOMM5 ZNF24 GOPC EIF1B RSAD2 C1GALT1 STAC3 BCL2 SERPINB2 FMNL2 TMBIM1 LAMP1 HNMT TP53BP2 PPP2R2A MSR1 FAM3C RAB2B CD53 IFI35 UXS1 C3 LYSMD2 VOPP1 CDC42SE1 SCPEP1 PSTPIP2 PSMB9 CNIH4 LIMK2 DSE UGCG DOP1A PCGF5 ABRACL SPART GPBP1 CSRNP1 FAM20A IRF4 CCL5 ARAP2 PSAP LGALS8 MX2 MBD2 GRINA WARS1 IGFBP4 ADAM19 MAGED2 ZNF107 ZNFX1 PSME1 ACSL1 TCF4 TET2 SAMD9 SLC15A3 P2RX4 GALC PIWIL4 C3orf38 C1orf54 MGAT1 TOR1B KYNU AKAP7 CISD2 CCDC69 BRIP1 MICU1 FYN CTSC TAFA2 WIPF1 ANKIB1 MT1H CDC42EP2 H2AC6 ATF3 VCPIP1 JAK3 RETREG3 LSS DCP1A MAP3K13 IL15 BCL2L13 TBK1 MCTP1 H3-3B RAB13 APOL2 UBE2D1 BLVRA N4BP2L1 TAB2 ZC3HAV1 N4BP2L2 CXCL11 TNF CYTIP RELB BLTP1 PRKCH APOBEC3A BRD2 WBP11 SGPP2 ZNF277 CLIC4 KCNMA1 SGPP1 PHACTR4 LACTB FPR3 PLAUR POMZP3 ATP6AP1 SRP54 PLEKHM3 SNX20 TIFAB LGMN GTF2I ZFYVE16 CCL3 EAPP UBE2L3 COXFA4L3 NUPR1 CTSH DIPK1A ARMCX1 SELENOK TNIP1 DYNLT1 PTPN1 B2M ATP6V0E1 SERINC1 DUSP5 SLC38A5 MT1M IL4I1 ITM2B RUFY4 LRRK2 BAZ1A SRSF5 PHF21A TMEM50A NFAT5 RBX1 ATOX1 DRAM1 BST2 TTC28 ATP10A PTGIR RIT1 LY6E RIGI ST8SIA4 SAT1 CCDC82 IQGAP2 GBP2 ISG20 CASP3 FBXO11 RIPOR2 NT5C3A ADA2 PIK3R5 NBPF14 CNOT4 EPHB2 UGP2 CCDC32 USP15 CMTR1 MT1E SRGAP2 RIPK1 TIPARP GRN ZHX2 ARID5B GRIN3A TOR3A LRP10 AK8 TRANK1 HLA-E MN1 RUNX3 LRCH1 CARD16 GM2A DESI1 SQOR CCL18 BLNK MAX SMCHD1 SLC8A1 APOBEC3H POLDIP3 RBM23 CNP C4orf33 KIAA1958 IFIH1 BIRC2 SEMA4D TP53INP2 TMBIM6 H2BC5 TRIM14 DOCK8 HLA-F LILRB4 STAT5A SCARB2 STARD4 GBP5 MRPL27 LMBRD1 MICB OSBPL9 TAGAP BUD31 PRKCE ARID1B TNFSF10 MYD88 YPEL5 HLA-DPA1 RBM43 CCR5 OTUB1 IRF7 UBR2 DDX60 PSMA5 SLFN12L TENT5A CYP27B1 NFKBIE ADAM28 FTH1 EIF4E3 TOX4 ZC3H12C TENT4A NR1H3 NFE2L2 TAP1 NCOA4 PSMA6 SLC17A5 SCLT1 CFB CCL4 ZP3 SDF2 CD68 HYCC2 PILRA ABI1 WTAP SLAMF1 C1orf21 B3GNT2 FXYD6 MANBA UBE2F IFIT1 RAB11A OPTN SERPINA1 ISG15 LAG3 TLE4 LMBR1 TVP23B ANXA4 TNFSF13B TCN2 MT1F ENDOD1 GPR132 JAK1 RAB12 TINF2 MAML2 TNFAIP8 TGM2 GIMAP2 NRIP1 H1-0 CTNNBL1 SMU1 RND3 FILIP1L ZMIZ2 HIVEP1 TBL1X RIN2 BBX CCL2 TMEM268 RNF19A CREB3 CMKLR1 SAMTOR CELF1 GTF2E2 PTPN2 NBN OASL GCA H2BC11 PALM2AKAP2 LYN B4GALT5 PARP8 AZI2 UBE2L6 CXCL9 DHRSX ICAM2 SPP1 CLN5 ITGB8 TMEM106A NFIL3 XRN1 FNBP1 ZMYM4 IFITM2 OSBPL1A XAF1 ARL6IP5 TRIM69 C19orf38 STAT1 CRYBG1 CMC2 DOCK4 NEXN PARP11 ARSB SLC16A6 CD37 PAX8 MBNL1 PRP4K PSD3 TRIM56 INSIG2 CASP7 CD38 KCNMB1 PATL2 MBD5 CRIM1 CALHM6 BTN2A2 SSTR2

Column: jvi.01962-24-s0004.xlsx-TableS4-Table_S4
Genes (1453): DTNA PIAS2 BNIP3L STK10 ABHD2 SSU72 IPCEF1 OST4 POLA1 RNPEP SLC36A1 ITGB3BP OSBPL11 CSF1R COX6A1 DUT NDUFS1 RPL24 PATJ NOAZFP HPCAL1 CYRIB SRPK2 VCL PIK3CD CTDSP1 CPVL DARS1 COXFA4 ATP5MG CHCHD3 IMMT USP3 ELMO1 PPIB MT-ND6 TIMMDC1 SPIRE1 SPG21 LARS1 GRAMD4 CCNY LRRC58 RPL11 CCT3 CBX5 KIAA0232 TMEM106C COX5A RPL38 PCM1 MEF2D AP2M1 NBAS TGOLN2 ATAD2 ANKH TMEM65 UBAC1 CD163L1 PRXL2A PNN PSTPIP1 MRPL17 RPL15 ITGB1BP1 SLC2A9 ARHGAP9 FTO EIF3E SLC23A2 AHCY EEF1B2 VASP LRRC25 RPL7 AIF1 AP3D1 ASXL1 NUSAP1 FKBP2 MTHFR H3-3A ST13 GALNT1 PAICS MRPL18 CS MARCO ATP5MC1 CDK5RAP3 CNBP UBE2M TRERF1 MRPL36 TNFSF8 RBPJ TCEAL4 EIF3I ZNF609 SRA1 LIMA1 UBE2G2 MLXIP SLC4A7 MS4A6A RPL27 NUDT1 YWHAG RAC2 POLE3 ZXDC NUCLEOLIN EIF3G THOC7 RBM17 TRPS1 SMC2 CENPX TCF25 RSL1D1 MPHOSPH6 NLN BRK1 ZSWIM6 ATP5MF SRSF1 TOPBP1 SNRPG RPL36A SCMH1 GTSE1 TMEM126A FAM13A CNTRL CORO1A PHC2 ACTG1 RPL12 TFRC ARL4C TGFBI SF1 S100A8 SLC7A8 MRPL51 SEC14L1 CD28 PFDN5 TUBGCP3 ADGRE2 IWS1 IL1B SYNE1 EPS8 RPLP1 OSBPL3 MICAL2 TGFBR1 TOMM7 SDAD1 DIAPH3 VDAC1 AGO2 HPS3 DIS3L2 JPT1 EBP RPL19 TAF1D VDAC2 RASAL2 VPS28 PCLAF PLA2G4A TNS1 MYO1F KLHL18 C2CD5 JTB RPS15 CCDC88A SLF2 EIF3J RPS14 COMMD6 NAA50 NDUFB5 NUTF2 GSTP1 MRC1 CIT ENG BNC2 SLC25A3 MYO9B MAPKAP1 UBE2E3 DOK3 REV1 PET100 DHX9 NHSL1 ELL RPL35A DIP2A MT-CO1 EVI2B PLEKHA7 PPM1L NUP58 GNAQ RBBP7 CKLF KLHDC3 COMMD9 GNB1 TMED2 CAB39 CLPTM1L NDUFS5 DHX15 FAM120A VPS35 SREBF2 PTTG1 RPA3 TFCP2 HERC2 BDP1 GPI INPP4A CYBB DHCR24 TIAL1 RPS27 CCT5 SSRP1 PLAU CHCHD2 RIF1 SNX5 PSME4 BLVRB ARPC5 SEC61B DDB1 SSBP3 HYCC1 POLR2J RCC2 RCC1 UHMK1 SNX4 BCAT1 MRPS23 NDUFV2 EIF4G1 LMAN1 RBM39 XRCC5 TMEM192 FAM133B CSNK2B MTDH KIAA0930 NISCH EIF2B3 ARMC9 ARF6 CREB5 MRO RUBCNL RIN3 CALR APPL2 RPS10 SF3B5 TKT RBL1 COMMD10 EFCAB14 NAP1L4 MYO5A R3HDM2 RPS19 FTL TANC2 UQCR10 CWC15 SYT1 RPL29 MACF1 CDK1 CD9 CCT6A NIPSNAP2 HMGCS1 USP36 EPAS1 EIF3F CCDC167 DOCK2 TUT4 IPO5 PPA2 NEDD8 TPM3 ATP6AP2 RPL37A GTF2A2 CDC42 HMGB2 IPO7 DGUOK STIP1 ACP1 SNX6 RPL32 SCP2 SF3A3 CTBP2 SAE1 PCNA PYGL FN1 PIGN MAF HMGN3 COLEC12 SCD TPST2 IL17RA RPL21 SELENOP PTBP1 S100A6 ATE1 GIGYF2 PHF14 FAF1 SYAP1 RPS4Y1 RNPS1 PCBD1 EMB AGFG1 TBC1D4 RPL37 RPN1 FBL PLCG2 YBX3 YLPM1 H2AZ1 KRTCAP2 NDUFC2 LENG8 SRSF6 CAMK1D ACBD6 ANKRD36C ATP5PB RPS23 PCCA HSPA8 CDK5RAP2 RCBTB2 METTL5 HS2ST1 URI1 CLEC4A FCGRT FAU FCHSD2 NUDT5 MAZ CENPP PITPNC1 THBD HSPA9 TMSB4X RAB7A ARRB2 PPIA LGALS1 TUBB LILRB5 SHLD2 SUPT16H NDUFA13 COX7A2 GNL2 NAA38 GGA1 KXD1 OLA1 RPL22 RAP1A ACTN1 MICOS13 WDFY3 HGSNAT KAT6B STMN1 PMP22 EFTUD2 PRDX5 TRAPPC2L RPS3A USP1 MPHOSPH9 TRAPPC1 FLI1 RPL14 ATP6V0D1 ZNF83 ATRAID PEBP1 GNL3 SLC25A13 PTK2 MTHFD1 RHOA MICOS10 KCNAB2 BPTF METAP2 SESN3 TBXAS1 LSM4 C1orf162 BRI3BP ITGAX HADH LSM2 CKAP5 RPL4 ZFYVE28 CDA DENND10 PCBD2 PHF19 SULT1A1 CLEC5A KIF11 CAPZB DPH6 EIF3L RAPH1 ATP1A1 GPX4 PRRC2B TUBA1B DNMT3A CD36 ZFP36L1 TMEM117 TARDBP COL23A1 RPL10 RABEP1 TMED9 UQCC2 MBP ALDOA SRP72 SRSF10 LRP1 ARPC1B DUSP1 HDLBP CD300A RBM26 NFIA CFL1 CENPF MRPS35 VSIG4 FARSB MPC1 HDAC9 RWDD1 SAMHD1 PHPT1 HADHA PEPD FOXK2 PDIA6 CENPN HOOK3 VDAC3 SCFD2 NFKBID SLC20A1 PDIA4 TANGO2 ARHGDIB HM13 TCF12 ATP8B4 ITGB5 PXK PID1 RBMX RPS11 EIF3M LYPLA1 AP1S2 APLP2 CD33 DEF8 RNASE1 EIF2A PSMA7 HNRNPF MLLT10 PTMA ILF3 LSP1 CNPY3 ARPC4 CEMIP2 NPIPB5 TBC1D14 MRPL20 RAD23A NUDT3 PPT1 HMGB3 PNP SLC39A11 KLF7 NAA10 SNX24 SUCLG2 LSM5 NIN GEN1 RPL26L1 GTF3A IDH1 FDFT1 RAB32 RASA1 SNRPC SEC11A NCOR2 HNRNPA1 TIMM10 SPECC1 ZNF106 NANS RPSA HSPB1 PLXDC2 RPL23 NAA15 POLR2I RNF130 RPS17 HNRNPAB CDC37 SNRPE COX6B1 DDX46 CENPK TPR H1-2 SGK1 ACOT11 OPHN1 SDCCAG8 H2AZ2 TMTC2 IQGAP1 NUCKS1 RPL34 RFX7 TRIB1 EIF2AK4 RXRA TIMM8B MRPS7 ELAVL1 MACROH2A1 EIF1AX TBC1D5 WDR26 TAGLN2 POM121 ZWINT GNG2 TYW1 RPL30 IKZF1 PRR11 RPS4X SRP9 FCGBP DNM2 RPL5 BTF3 STARD13 SEC13 ZNF331 DBI DOCK5 PLPBP LSM6 PDCD6 TBC1D9B TECR KNL1 UBE3C FGF13 TMPO RPL22L1 MGAT4A COPS7A SETD7 CHD1L RPS28 UBA2 COX4I1 SLA WDPCP MT-CO3 SREK1 TMEM14B CEP170 DNAAF9 PANK3 TRAK1 MPV17 PPP1CC POLR2L SELPLG RPS27A ANAPC16 RGS2 PDSS2 MSH3 CCT8 SNX8 EIF2S3 S100A10 SUCLG1 MRPS5 SNX29 H1-5 EXOC4 CDK6 ANXA2 TPP2 TMEM258 SYNCRIP MYO7A RNF141 NAMPT FDPS RGS10 HNRNPA2B1 MRPL54 MRPL3 HCST ST3GAL6 RPS5 HIF1A MKI67 SH3PXD2A ELOB ERGIC1 AHCTF1 HSPA4 DHFR PARVG HNRNPH1 GBE1 FOXN3 HES1 RPS20 RPS12 CRYL1 HSD17B4 RPS6 MTSS1 MCM4 BLOC1S1 RACK1 KPNA2 AGAP3 A2M EEF1D AHNAK CHCHD1 HMGA1 PRKACB MT-ND3 REV3L NME1 SSR4 RPL35 TUBB4B CYTH4 FADS1 INPP5D AP2A2 CD99 HK3 WWOX LRMDA VAMP8 SUMF1 KCTD12 RAC1 GSN TROAP EXOC6B DAB2 ATP5MC3 CMSS1 GGCT KCTD20 RPS24 FGD4 ADAM9 TUBGCP2 ZBED11 HNRNPA3 EIF3H LAT2 DDX39A LZIC MRPL47 DOP1B GLYR1 GAPDH PTGES3 RPL6 AK6 SKA2 MRPL33 EIF4EBP2 STX8 CMIP CCT2 DLGAP5 DYNC1H1 KHDRBS1 NPC2 CACNA2D3 MAP3K3 IKBKB TYMS VGLL4 TRRAP SPRED2 ATP5PO FCGR2A NPC1 NPM1 AFG3L2 ATP5F1C COMMD4 ADIPOR2 ARHGAP18 MAPK13 SEC63 PIK3C2A RPLP0 CACYBP SLC25A39 CKS2 ECHS1 PLP2 SNRPF ITPR2 BRI3 RPS15A NCAPH ACVR2A CALU ST6GAL1 TLN1 SF3B3 TTC3 TUBB6 HNRNPD PDS5A RAN IBTK EEF2K OPA1 ME1 TATDN1 CCNB1 SHCBP1 GLO1 PHB1 USP10 CENPW CKS1B PLEKHB2 PARVB LUC7L3 PRNP LDHB RPL7L1 NNT RACGAP1 NDUFA6 RPL27A HBEGF GPR34 PHTF2 SMC1A KMT2C CIAO2A POLR1D CCDC12 CYP20A1 ENC1 COPS3 NDUFA3 ANKS1A ANKRD36 CMPK1 SNU13 TPRG1 TRMT112 NAA20 TACC3 TFAM ARHGAP22 FAM162A MT-ND4 CKAP2 PKM AUP1 MT-CO2 AP1S1 PPP1CA ENO1 PTPN6 GSPT1 SSBP1 DUSP3 NDUFAF2 GLIPR1 ASPH TBL1XR1 GCLC FHIT TMEM245 TOMM22 H1-3 NOP58 SPI1 ATP5MC2 UGGT1 PPIH LY96 SH3RF1 ZYG11B RBM6 RPL26 SLIRP ATP5PD SSH2 RGS18 SEC61G SIGLEC9 UCP2 VAV3 CCDC18 FIS1 SLC2A13 ADK TRIO MBTD1 RPL17 EEF2 ATP1B3 ADAM10 ZFP36 PABPN1 JARID2 RAB31 NACA RPS9 TPCN1 FANCI RPS6KA2 TAF1 RFWD3 FXYD5 THOC1 SLC16A10 RCOR1 TPT1 BCCIP CACNA2D4 NDUFB9 RPL3 RPL7A SNX17 RBM25 SLC11A1 KIF20B SND1 THADA TK1 SMIM30 COX20 SPRED1 SCAMP2 STMP1 ME2 ID2 ANXA6 RBM3 TAF9 TPRKB SERPINB6 RPS29 MCM7 CLPB EFHD2 PAXBP1 SH3BP2 CD151 CYFIP1 NFIC UQCRQ PPP3CA ALOX5AP TMBIM4 COX7C RPS2 TMA7 RAB7B UBE2D2 IVNS1ABP RPL31 MELK HMGN2 TTYH3 SLBP PRKAR2A EIF4G3 VAT1 TXN2 MAP3K1 PPIP5K2 HSPH1 CFDP1 ITSN1 ANXA11 GNAS SNRPD2 CLTC HMOX1 SETD3 RAB5C ESF1 PGS1 CAT TCP1 NFATC3 UBL5 GGA2 DCTN1 ATP5PF PER3 ACTB ARHGAP26 SERBP1 FABP5 MTCH2 DAP EEF1A1 SHMT2 HK1 TTLL5 RPTOR XRN2 COG4 R3HDM1 P2RY8 HSP90AB1 ATP5F1B MTOR UPF3A ARPC2 HTT SPTSSA PI4KA ARL5A TNFRSF21 HSPA5 IL10 SLC25A6 IMPDH2 MRPS21 EIF5B NDUFB2 COMMD8 NCAPD2 LRPPRC ARHGEF6 CPNE3 ITGAM CLSPN TCERG1 GLCCI1 CCT4 SMAD5 VSIR PIGX TNFRSF11A PFN1 TNFRSF1B ZNF710 GATM SMARCA4 MSMO1 RAP2B EIF4A1 ATP5MK ROCK1 EIF4G2 CRTAP PDE4D SLC38A7 RPL10A AP1B1 HP1BP3 COX8A PARK7 PRKCB FOS INSIG1 FADS2 TEX14 ADI1 RPL13A SLC43A3 BMP2K NCAPG RPS3 ABCE1 FRMD4B DDX21 NDUFA1 SOD1 PHKB LAMTOR5 NAIP OXA1L FERMT3 GOLIM4 IPO9 ACER3 PPARD MERTK TGFBR2 RPL8 PRKACA NSD2 EIF4B CAPNS1 DDX18 RASA2 ELOC BLOC1S6 TIMM9 RPL23A CANX LSM3 PABPC1 MAP3K20 ITPA HNRNPL EDF1 RREB1 NDUFA10 S100A4 COLGALT1 H4C3 HEATR3 BIRC5 FOXM1 TPX2 GPRIN3 MDH2 EEPD1 CALM3 C19orf53 CDC123 UBE4B UQCRC1 LMTK1 UQCRH BLTP2 SRSF9 CALM2 CEP128 NDUFB1 ZFP36L2 ATRX DPYD HSPD1 LST1 QKI MT-ND4L PHB2 ALDH3A2 ENOSF1 SYK STRAP PLCB2 RRM2 LBR MEF2C NSA2 IGF1 PTPN11 HNRNPM SERF2 TOP2A PLXND1 OSTC IDH2 MT-ATP6 RPS21 BANF1 MTMR10 SLC25A5 F13A1 NDUFA2 BARD1 CD93 PRDX3 ATXN1 RPS25 FCHO2 PCBP2 PTPN22 CEP55 ZNF407 CD14 PRKDC KDELR2 RB1 PKIB SLC38A6 CDKN3 TRA2B TFDP1 CMTM7 RPLP2 LAMTOR4 TIMM23B NOPCHAP1 ZFHX3 ARPC3 PPP2R1A HNRNPDL TUBA1A MAPRE2 LDHA NARS1 FKBP1A MAPK1 HSP90B1 ATP5F1E RUNX1 PA2G4 LMNA SRFBP1 SSBP2 GMFG MRPL24 CHMP2A RPS7 SFMBT2 MTIF2 HSPE1 ATP5MJ CSE1L HPRT1 HERPUD1 TACC1 RNASE6 MAPKAPK3 GASK1B FAM111A LGI2 TIMP2 GNAI2 RPL13 CAPN2 PDE3A MT-ND1 ATXN10 LAMTOR1 PLA2G15 TNRC18 GLOD4 SLC12A7 NEK10 YWHAB LDLR PBX3 RPL39 MGAT5 PRPF38B GET3 SRRM1 PITHD1 ZMYND11 KPNA6 EVI5 PPM1G ETV5 MS4A4A NEK6 P4HB ACO2 ANAPC15 AIG1 SPG7 HDAC2 SMARCC1 SUZ12 SPIDR PABPC4 COX6C ASPM NCKAP1L MAPKAPK2 TXNL4A EVI2A OAZ1 DENND4B TUFM LGALS3 ANAPC5 HINT1 PGK1 SLC12A6 MT-CYB ARL6IP4 SRSF2 CTDNEP1 LPIN1 ZNF652 TYROBP ANLN PREX1 MYBL2 ARFGEF2 EMP3 ADORA3 TOP2B RBIS SMS HMGCR UQCRB FOCAD ATP5F1A MGST2 PIBF1 DNAJC10 MAN1A2 NCF4 ANP32B MTR FCN1 JAZF1 CLTA MRPS16 APEX1 HMMR RTN3 STK17B TREM2 SLC26A3 NDUFV3 CENPE COA4 YTHDC2 SRSF3 USP24 RPS26 RPA1 CHP1 ACTR2 RRM1 MOB3A SH3BP5 RANBP2 GUSB RPL9 MGMT S100A9 CCT7 NPL SERINC5 EEA1 YWHAE MIOS ABL1 RPL36 MT-ND2 TMEM141 SFPQ DST SNRPB GAS2L3 PPP3CB APBB1IP ARL6IP1 UXT CHID1 FUCA1 ZYX ERCC1 CDK2AP2 UBA52 RHOB SH3TC1 MYH9 SGO2 ACLY SNRNP200 ITGA4 ACAT2 MCM3 GNPDA1 SPIN1 HIVEP3 NDUFB6 POLR2H PTPRM MT-ND5 GDI2 RPL41 LONP2 HPS1 HIKESHI MMD GTF3C6 TAF15 DSTN STAG1 RNF168 LRRC59 ZMIZ1 YWHAH RPS13 YBX1 DNMT1 CAP1 ABCC5 GNA15 EMILIN2 ACACA LDLRAD4 APPL1 SNRPD1 SIGLEC7 CWC27 HIP1 SMYD3 LTA4H PRPF8 BRCA1 GOLGA3 ATP5ME HSD17B12 CSRP1 HSP90AA1 MLEC FAM204A WLS MAEA ANAPC11 PIK3R1 RPL18A KLF10 FRMD4A PUM3 EIF4H FARS2 SUGP2 COTL1 HMGB1 AFG2A WNK1 HNRNPR ATP6V0A1 SH3BGRL3 SMC4 NRP1 CAMK2G TPI1 RPS18 MCM6 EXOSC10 SKAP2 TMEM14C SLC2A3 CCDC200 RPS16 SNCA AKR1A1 MYO9A AP2S1 CCNI RPF2 SPCS3 MAML3 GAS7 STAB1 ATRN SRRM2 CMTM3 DCAF12 RASSF1 NOP56 EIF3B COMMD1 HECTD1 WWP1 EIF3K NAP1L1 MDFIC PRKCA MAST2 EHMT1 RPL18 AURKB NCAPG2 ADNP RPS8 MKNK1 SET ZCRB1 PARP1 EIF3A UBAP2
